Paper: PMC13727641
Source: Rummagene, which extracts columns of genes from supplementary tables. Genes are given as human symbols even where the study used another organism, and not in the table's order.

Column: Datasheet1.pdf-22-Factor
Genes (6): F5, F2, F7, F3, F8, ATP5PF
